Paper: PMC4922252
Source: Rummagene, which extracts columns of genes from supplementary tables. Genes are given as human symbols even where the study used another organism, and not in the table's order.

Column: v1.xml-Table_1-Marker
Genes (10): TFF3 VIL1 DMBT1 MUC2 MUC13 CFTR CLU CDX2 TFF2 MUC6
